Source: Rummagene, which extracts columns of genes from supplementary tables. Genes are given as human symbols even where the study used another organism, and not in the table's order.

Genes (56): WT1, CCNQ, NIPBL, REN, KDM6A, WNT4, HNF1B, KMT2D, ROR2, FGF10, HOXA13, FOXC2, SIX2, ANOS1, CHD1L, FGF20, EYA1, HOXA4, SEMA3A, HPSE2, GPC3, DHCR7, RET, FREM1, FGFR1, AGT, SALL1, GATA3, UMOD, JAG1, HOXB6, ROBO2, PAX2, FGF8, AGTR1, FOXC1, NPHP3, GRIP1, UPK3A, BICC1, NOTCH2, LRP4, SIX1, FRAS1, SOX17, BMP4, BMP7, TBC1D1, FGFR2, FREM2, CHD7, EZH2, SIX5, TFAP2A, SALL4, GLI3
Column: Table1.XLSX-Sheet1-ACE
Caption: Click here for additional data file

Paper: PMC9259970
